Paper: PMC8011411
Source: Rummagene, which extracts columns of genes from supplementary tables. Genes are given as human symbols even where the study used another organism, and not in the table's order.

Column: 40164_2021_Article_220.nxml--Gene
Caption: OCT4BMI1KLF4NANOGSOX2GAPDHS100A4
Genes (7): NANOG BMI1 S100A4 POU5F1 GAPDH KLF4 SOX2
